Paper: PMC9886283 (part 155 of 238)
Gene lists read by software from the paper's tables and supplementary files (Rummagene). Names were converted to human gene symbols, whatever the organism studied; row order is not kept.

Column: Table1.XLSX-target_module_dn_symbol-Unnamed_111
Caption: Click here for additional data file
Genes (2411): AAAS AAR2 AARS1 ABCB6 ABCB7 ABCC3 ABCC8 ABCD1 ABCD2 ABCE1 ABCF3 ABHD18 ABHD4 ABHD8 ABLIM3 ABRAXAS2 ABTB2 ACACA ACADM ACAT1 ACAT2 ACE ACIN1 ACKR4 ACOT7 ACOT9 ACSL3 ACSL5 ACTN4 ACTR6 ACVR1 ACVRL1 ADAM19 ADAM30 ADAM9 ADAMTS1 ADAMTS2 ADAR ADCY6 ADGRB2 ADGRL4 ADH5 ADI1 ADISSP ADM2 ADPGK ADSL AEN AFAP1 AFDN AGBL5 AGO4 AGPAT1 AHCY AHCYL1 AIDA AIF1 AIMP2 AK2 AKAP10 AKAP5 AKAP7 AKR1B1 AKR1B10 AKR1C3 ALDH18A1 ALDH1A1 ALDH1L1 ALDH3B1 ALDH5A1 ALDH7A1 ALDH9A1 ALDOA ALDOC ALG3 ALG5 ALG6 ALG8 ALOXE3 AMDHD2 AMFR AMMECR1 AMPD1 ANAPC13 ANAPC5 ANG ANGPT2 ANGPTL7 ANKH ANKMY1 ANKRD1 ANKRD28 ANOS1 ANP32A ANP32B ANP32E ANTXR1 ANXA3 ANXA4 ANXA5 AP1G2 AP2M1 AP2S1 AP3B2 AP5Z1 APAF1 APBA2 APEH APEX1 APOBEC2 APOD APP APRT APTX AQR ARF5 ARF6 ARFGAP3 ARFIP1 ARHGAP26 ARHGAP29 ARHGAP35 ARHGAP5 ARHGEF1 ARHGEF15 ARHGEF2 ARHGEF5 ARHGEF7 ARIH1 ARL1 ARL2 ARL3 ARL6IP1 ARL6IP4 ARMC6 ARMCX4 ARNT2 ARPC1A ARPC5 ARPC5L ARRB2 ARSD ART3 ART4 ASCC3 ASH2L ATAD2 ATF1 ATF6B ATIC ATOSB ATOX1 ATP1B2 ATP2B1 ATP5F1E ATP5IF1 ATP5MC2 ATP5MC3 ATP5MG ATP5PB ATP5PD ATP6V0E1 ATP6V1B2 ATP6V1D ATP6V1G1 ATP8B4 ATP9A AURKA AURKAIP1 AVPI1 AZGP1 B2M B3GALT4 B4GALNT1 B4GALT2 B4GALT4 BACH1 BACH2 BAD BAG2 BANF1 BASP1 BATF3 BBLN BBS7 BBS9 BCAN BCL11A BCL2L2 BCL7B BCS1L BDH1 BECN1 BET1L BFSP1 BIN2 BIRC5 BLCAP BLTP2 BMX BNC1 BNIP1 BNIP3 BOP1 BRAF BRD8 BRD9 BRIX1 BRPF1 BST2 BTD BTN2A1 BTN3A2 BUB1 BUB3 BUD23 BUD31 BYSL BZW1 C10orf88 C11orf24 C11orf58 C1QA C1QBP C1orf174 C1orf50 C2 C2CD3 C2CD5 C3AR1 C3orf18 C5 CA14 CACNA1G CACNA2D2 CACNB3 CACNB4 CACNG3 CACNG4 CACYBP CALCOCO1 CALCOCO2 CALML5 CALR CALU CALY CAMK1 CAMSAP1 CAMSAP2 CAMTA2 CANT1 CANX CAPRIN1 CAPRIN2 CAPZA1 CARTPT CASC3 CASK CASKIN2 CASP10 CASP5 CASP7 CASP9 CASS4 CAV1 CBFA2T2 CBFB CBLB CBR3 CBS CBX3 CBY1 CC2D1A CCDC121 CCDC15 CCDC177 CCDC28A CCDC6 CCDC85B CCDC86 CCDC90B CCDC91 CCIN CCL18 CCL19 CCL20 CCL21 CCL23 CCL4 CCN4 CCNA2 CCNB1IP1 CCNB2 CCNE1 CCNF CCNG1 CCNG2 CCRL2 CCS CCT2 CCT3 CCT4 CCT6A CCT7 CCT8 CD151 CD1D CD1E CD209 CD226 CD320 CD37 CD40 CD44 CD63 CD84 CD9 CDC123 CDC20 CDC42BPA CDC42EP1 CDC42EP3 CDC42EP4 CDC42SE1 CDC7 CDCA3 CDCA8 CDH11 CDH16 CDH2 CDH22 CDH8 CDK1 CDK19 CDK2AP1 CDK2AP2 CDKN3 CDON CDT1 CDYL CEBPZ CELF1 CELF3 CELSR1 CELSR2 CEMIP2 CENPA CENPF CENPM CEP15 CEP162 CEP170 CEP170B CEP55 CEP57 CEP63 CERK CETN3 CFAP44 CFAP69 CFDP1 CFH CHAF1A CHAF1B CHCHD7 CHD9 CHEK2 CHERP CHIC2 CHM CHMP1A CHMP1B CHMP2A CHMP4A CHMP6 CHMP7 CHST10 CHST11 CHST3 CHSY1 CIAO3 CIDEA CIRBP CITED1 CITED2 CKAP2 CKAP5 CKLF CKS1B CKS2 CLCN2 CLEC16A CLN6 CLN8 CLTC CLUL1 CMA1 CMC2 CMTM6 CNGA1 CNIH1 CNKSR1 CNKSR2 CNN2 CNN3 CNNM2 CNNM3 CNNM4 CNOT1 CNOT7 CNP CNR1 CNR2 COA7 COASY COG7 COL14A1 COL1A2 COL3A1 COL5A1 COL6A1 COLGALT1 COLQ COMMD4 COMT COPS5 CORIN CORO2A CORT COTL1 COX15 COX17 COX6B1 COX7A2 COX7B CPNE3 CPQ CPSF1 CPSF6 CRLF3 CRMP1 CRTAM CRTAP CRYL1 CRYM CRYZ CSAD CSDC2 CSF3 CSK CSNK1A1 CSNK1G3 CSRNP2 CSRNP3 CSRP1 CST3 CSTF2 CTCF CTDNEP1 CTDP1 CTDSP1 CTDSP2 CTNNBIP1 CTNNBL1 CTNND1 CTPS1 CTPS2 CTR9 CTRL CTSS CUEDC1 CUL2 CUL5 CWC25 CWH43 CX3CL1 CXCL1 CXCL8 CYB5R2 CYC1 CYFIP2 CYP2C18 CYP39A1 CYP4F3 CYP51A1 CYREN CYTH2 CYTIP DAB2 DAG1 DAGLA DALRD3 DAP3 DAPK1 DAZAP1 DBF4 DBF4B DBN1 DBR1 DCAF4 DCK DCLK2 DCLRE1A DCLRE1B DCTN2 DCTPP1 DCXR DDAH1 DDAH2 DDHD2 DDIT4 DDR2 DDRGK1 DDX24 DDX25 DDX31 DDX39A DDX46 DDX47 DDX50 DDX54 DDX56 DECR2 DEDD DENND1A DENND1C DENND2B DENND4A DEPDC5 DESI2 DEXI DFFA DFFB DGCR2 DGKA DGKI DGKQ DHCR24 DHFR DHX15 DHX34 DIMT1 DIO3 DIPK2B DKK1 DLC1 DLD DLEC1 DLG2 DLG3 DLG4 DLGAP5 DMAC2 DNAAF2 DNAI4 DNAJA1 DNAJB14 DNAJB5 DNAJC11 DNAJC12 DNAJC9 DNAL4 DNALI1 DNASE1 DNASE1L1 DNM1L DNMT3A DOP1A DPF2 DPH2 DPM2 DPY19L4 DPYSL3 DR1 DRAP1 DRC4 DSC2 DSCAM DSN1 DTL DTYMK DUS1L DUSP14 DUSP4 DUSP7 DUT DVL2 DVL3 DYM DYNC2H1 DYRK1B DYRK4 DZANK1 E2F1 E2F4 EBI3 EBNA1BP2 EBP ECD ECHS1 ECSIT ECT2 EDC3 EDF1 EDN1 EDNRA EED EEF1AKMT3 EEF1D EEF1E1 EEF2 EEIG1 EFCAB11 EFCAB14 EFEMP1 EFEMP2 EFHC1 EFHD1 EFNA1 EFNB1 EFR3A EFR3B EGR1 EHBP1 EHD2 EHF EHMT2 EIF1 EIF2B5 EIF3E EIF3I EIF4A1 EIF4A3 EIF4EBP1 EIF5 ELAVL1 ELF4 ELL ELN ELOC ELOVL4 ELOVL6 ELP1 ELP5 ELSPBP1 EMC3 EMC6 EMC8 EMC9 EMP2 ENDOG ENO2 ENOX2 ENSA ENTPD1 ENTPD4 ENTR1 ENTREP2 EOLA2 EPB41L1 EPB41L2 EPB41L4A EPHB1 EPHX3 EPN3 EPS15L1 ERAL1 ERBB2 ERBIN ERCC1 ERCC2 ERICH1 ERLIN1 ERLIN2 ESD ESM1 ESPL1 ESRRG ETF1 ETFB ETV3 ETV4 EVC EVI2A EXD2 EXOSC10 EXOSC4 EXOSC8 EXOSC9 EXTL3 EZH1 EZH2 FA2H FABP5 FAH FAIM2 FAM107A FAM110B FAM111A FAM149B1 FAM168B FAM174C FAM20B FAM53B FAM53C FAN1 FAS FAU FBL FBXL14 FBXO46 FBXO5 FBXO7 FCER1A FCHO1 FDFT1 FECH FEM1C FEZF2 FGF5 FGFR2 FH FHL1 FHL2 FHL3 FKBP10 FKBP1A FKBP3 FKBP4 FKBP8 FKBPL FKRP FLNB FLNC FLOT2 FLT1 FLT3 FLT4 FMR1 FOLR3 FOXA2 FOXC2 FOXD2 FOXM1 FOXN1 FOXO3 FRK FSCN1 FSTL3 FTL FUBP1 FUS FUT1 FUT8 FXR1 FXR2 FXYD3 FXYD5 FZD7 G3BP1 G3BP2 G6PD GAA GABARAPL1 GABBR2 GABRA4 GABRB1 GABRG3 GABRP GADD45G GAL3ST4 GALK1 GAR1 GAS6 GATA2 GCA GCAT GCH1 GDAP2 GDF11 GDF15 GDI1 GDI2 GET1 GFAP GFUS GGNBP2 GGT1 GGT5 GID4 GINS2 GINS3 GIPC2 GIT1 GJA1 GJA4 GJB1 GJC1 GLB1 GLI3 GLOD4 GLRX GLRX3 GLRX5 GLT8D2 GMDS GMNN GNA12 GNA15 GNAS GNAZ GNB5 GNE GNL3L GNPAT GNPDA1 GOLGA7 GOLGB1 GOLM1 GPALPP1 GPATCH2L GPC1 GPD1 GPD1L GPD2 GPLD1 GPN2 GPN3 GPR157 GPR3 GPR63 GPS1 GPX1 GRAMD1B GRB14 GRB7 GRIK2 GRIN2C GRINA GRM3 GRM5 GRN GRPEL1 GRWD1 GSDMD GSE1 GSTA1 GSTP1 GTF2F1 GTF3A GTF3C3 GULP1 GYS1 GYS2 GZMA H1-2 H2AC18 H2BC11 H2BC12 HACD1 HADH HAUS4 HAX1 HBQ1 HDAC11 HDAC3 HDAC4 HDAC5 HDAC6 HDDC2 HDGF HEATR3 HECTD3 HERC3 HERC4 HERPUD1 HES1 HES2 HEXB HGF HIF1A HIF1AN HIGD2A HIRIP3 HIVEP1 HIVEP2 HK1 HK3 HLA-DQA1 HMGB3 HMGCS1 HMGN1 HMGN2 HMGN3 HMMR HNRNPA2B1 HNRNPA3 HNRNPD HNRNPF HNRNPL HNRNPM HOOK1 HOXA10 HOXD9 HPCA HPN HRAS HRH3 HSBP1 HSD17B10 HSD17B12 HSD17B6 HSF2 HSP90AA1 HSP90B1 HSPA14 HSPA1A HSPA2 HSPA8 HSPB1 HSPB3 HSPB7 HSPD1 HSPH1 HTATIP2 HTATSF1 HYI IARS1 IARS2 IBTK ICAM3 ICAM5 ID4 IDH1 IDH3A IDH3B IDI1 IDO1 IER2 IER3 IFRD2 IFT140 IFT22 IFT38 IFT46 IGFBP2 IGFBP4 IGFBP6 IKZF2 IKZF3 IL10RA IL11RA IL12RB2 IL18R1 IL21R IL24 IL6 IL7 ILF2 ILK IMMT IMPDH2 INA INHBB INO80B INPP5K INPPL1 IPO7 IPPK IQCE IRAK1 IRF1 IRF2 IRF4 IRF7 IRS1 ISG15 ISOC2 ISYNA1 ITGA2 ITGB4 ITGB5 ITGB7 ITPA ITPKC ITPR2 IVL JADE1 JADE3 JAG1 JAK3 JARID2 JHY JMJD1C JMJD4 JMJD6 JOSD1 JPH2 JPT1 JUN KALRN KANSL2 KARS1 KAT5 KAZALD1 KAZN KBTBD2 KCNA1 KCNAB3 KCNC1 KCND1 KCND2 KCNIP2 KCNJ2 KCNJ8 KCNJ9 KCNK3 KCNK7 KCNMB1 KCNN3 KCTD13 KCTD14 KCTD9 KDELR1 KDM1A KDM2A KDM4A KDM4B KDM5A KDM6B KDSR KERA KHDC4 KHDRBS2 KHDRBS3 KHNYN KIAA0319 KIF11 KIF14 KIF17 KIF18A KIF18B KIF1C KIF20A KIF21B KIF22 KIF23 KIF3C KIF4A KIF5A KIF5B KIFC1 KIN KIRREL1 KITLG KL KLF2 KLF3 KLF8 KLHDC2 KLHL25 KLHL29 KLHL36 KLK1 KLKB1 KLRC3 KNL1 KPNA4 KPNA5 KRIT1 KRT10 KRT18 KRT2 KRT23 KRT37 KRT9 LAGE3 LAIR1 LAMB1 LAMP1 LAPTM4B LARP1 LATS1 LCMT2 LCOR LDLRAD4 LFNG LGALS1 LGALS8 LGR5 LHCGR LIAS LIF LIG1 LIG4 LILRA5 LIMA1 LIMS1 LIPA LMBR1L LMNB2 LMO3 LMTK1 LMTK2 LPAR3 LPAR6 LPCAT1 LPGAT1 LRPAP1 LRPPRC LRRC1 LRRC41 LRRC47 LRRC49 LRRFIP1 LRRFIP2 LRRK1 LSM1 LSM2 LSM3 LSM4 LSM5 LSM6 LSS LST1 LTB LTB4R LTBP2 LTBP3 LTBR LUC7L3 LUM LUZP2 LY6H LY86 LYL1 LYPLA1 LYPLA2 MACF1 MACROD1 MAD2L1 MADD MAGED1 MAGEF1 MAGEL2 MAGI2 MAK16 MAN2A1 MAN2C1 MAP1B MAP3K13 MAP4K1 MAPK10 MAPK1IP1L MAPK8IP2 MAPK9 MAPKAPK2 MAPRE3 MAST3 MBD2 MBNL2 MBOAT2 MBOAT7 MCM2 MCM3 MCM7 MCMBP MDC1 ME1 MECP2 MECR MED1 MED12 MED22 MED28 MED6 MED8 MEF2D MELK METTL17 METTL9 MFSD6 MGAT1 MGAT2 MGAT3 MGLL MGST2 MIA2 MICAL2 MICAL3 MICALL2 MICU2 MID1 MID2 MIF MILR1 MIS12 MIS18A MKLN1 MKNK1 MKNK2 MKRN2 MLLT11 MLST8 MLXIPL MLYCD MME MMP1 MMP15 MMP2 MMP24 MMP27 MMRN2 MNT MOCS1 MON2 MORC2 MORC3 MOSPD1 MPC2 MPHOSPH10 MPV17 MPZL1 MPZL2 MRE11 MRM3 MRPL11 MRPL12 MRPL15 MRPL17 MRPL19 MRPL20 MRPL24 MRPL33 MRPL49 MRPS11 MRPS12 MRPS22 MRPS31 MRPS35 MRPS7 MRTO4 MSRB1 MSRB2 MST1R MT1E MTA2 MTERF3 MTFR1 MTHFD1 MTM1 MTMR11 MTMR12 MTMR14 MTREX MTSS2 MUC5B MUL1 MXD3 MXRA7 MYCBP MYCT1 MYH10 MYL4 MYL6B MYO10 MYO1D MYO1F MYO5A MZT2A N4BP3 NAA15 NAAA NAB1 NAB2 NABP1 NAGLU NALF1 NALF2 NARS1 NCAPH NCAPH2 NCBP1 NCK2 NCOA2 NCOA4 NDP NDUFA1 NDUFA3 NDUFAF1 NDUFAF3 NDUFB1 NDUFB2 NDUFB3 NDUFB4 NDUFB5 NDUFB6 NDUFC1 NDUFS1 NDUFV1 NEB NECAP1 NEDD4 NEDD9 NEK1 NEK3 NELFA NELFE NELL2 NEMP1 NES NET1 NF2 NFASC NFAT5 NFATC1 NFE2L2 NFIB NFKBIL1 NGDN NGF NINL NIPA2 NIPBL NIT2 NLE1 NLGN1 NLGN4X NLRP2 NME6 NMRK1 NMT1 NOC3L NOCT NOL6 NOL8 NOLC1 NONO NOP10 NOP2 NOP53 NOP56 NOSIP NOTCH2 NOTCH4 NOX4 NPAT NPC2 NPDC1 NPEPPS NPHP4 NPTX2 NPY NPY1R NQO2 NR0B2 NR2F2 NR2F6 NR4A1 NR4A3 NR6A1 NRCAM NRDC NRDE2 NRIP1 NRIP2 NRP2 NSD3 NSF NSUN5 NSUN6 NT5E NTF3 NTSR2 NUCKS1 NUDT1 NUDT13 NUDT2 NUDT3 NUDT4 NUP62CL NUP85 NUP88 NUP93 NUSAP1 NVL OAZ2 ODF2 OGFRL1 OGN OLFM1 OLFML3 OMD OR12D3 ORC2 OSBPL10 OSBPL8 OSER1 OSGEP OSGIN1 OTUB2 OTULINL OVOL1 OXA1L OXR1 P2RX1 P2RY13 P3H2 P3H3 PAAF1 PACC1 PACS1 PAFAH1B3 PAFAH2 PAICS PAIP2B PAK4 PAK5 PALM PALMD PALS1 PAN2 PAPSS1 PAQR3 PARD6A PARN PARP1 PARP11 PARP2 PATJ PATZ1 PAX6 PCBD1 PCCB PCDH7 PCDHA9 PCDHB11 PCDHB12 PCGF2 PCK1 PCM1 PCMT1 PCNA PCP4 PCSK2 PCYOX1L PCYT1A PDCD11 PDCD5 PDE3B PDE6B PDHB PDHX PDK2 PDLIM1 PDSS1 PDXK PDZD2 PEF1 PEG10 PELP1 PER3 PES1 PEX2 PEX26 PFDN1 PFDN2 PFKL PFKP PFN1 PGBD5 PGM1 PGPEP1 PGS1 PHB1 PHC1 PHKA2 PHKB PHLDA2 PHLDB1 PHYHIP PI4K2A PIAS4 PIBF1 PICK1 PIGK PIGO PIGP PIGQ PIK3IP1 PIK3R4 PIK3R5 PIKFYVE PILRA PIN1 PINK1 PIR PISD PITPNB PITRM1 PJA1 PKD1 PKMYT1 PLAA PLCH1 PLCL1 PLEKHB2 PLEKHF1 PLEKHM1 PLGRKT PLIN1 PLIN2 PLIN3 PLK1 PLP2 PLTP PLXNA2 PLXNB3 PMAIP1 PMEL PMM2 PMPCA PMS1 PNISR PNMA1 PNMA8A PNMT PNOC PNP POLB POLD2 POLDIP3 POLE2 POLE3 POLL POLR1F POLR2C POLR2F POLR2G POLR2I POLR2J POLR2K POLR3C POLR3D POLR3G POLR3K POMGNT1 PON2 POP1 POP5 POR POU2F1 PPA1 PPAT PPFIBP2 PPIA PPIP5K2 PPM1E PPM1H PPP1CA PPP1CC PPP1R12A PPP1R14B PPP1R2 PPP1R37 PPP1R3A PPP1R8 PPP2CA PPP2R2A PPP2R3C PPP2R5A PPP4R2 PPT1 PRCP PRDM13 PRDX3 PRG4 PRKAA1 PRKAA2 PRKAG1 PRKDC PRKG1 PRMT1 PRMT2IP PRMT5 PRORP PRPF39 PRPF4 PRPF40A PRPF8 PRPS1 PRPSAP2 PRR36 PRRC2C PRSS23 PRUNE1 PRUNE2 PSMA7 PSMB3 PSMB4 PSMB5 PSMB8 PSMB9 PSMD13 PSMD14 PSMD2 PSMD3 PSMD4 PSMD8 PSMD9 PSME1 PSME3 PSMG1 PSMG2 PTBP1 PTDSS1 PTER PTGDR PTGDS PTGER4 PTGES PTGES2 PTK2 PTK2B PTPN12 PTPN18 PTPN2 PTPN22 PTPRB PTPRC PTPRM PTPRN PTPRO PTTG1 PUF60 PWP1 PXN PYCR1 QDPR QKI QPCT R3HCC1L R3HDM2 RAB11A RAB11FIP2 RAB27A RAB33A RAB33B RAB35 RAB40C RAB4B RACGAP1 RAD21 RAD23B RAD51 RAD51C RAD54B RAD9A RADX RAE1 RALGPS1 RALYL RAMP3 RAN RANBP17 RAP1A RAP1GDS1 RAP2B RAP2C RAPGEF2 RARG RARS1 RASSF8 RBBP4 RBBP8 RBFOX2 RBKS RBM14 RBM25 RBM3 RBM42 RBMX RBP1 RBPMS RCHY1 RCN2 RCOR1 RDH11 RECQL REEP2 REEP5 REL RETREG2 RETREG3 RFC2 RFC3 RFK RFTN1 RFWD3 RFX3 RGCC RGS11 RHBDF1 RHBDL1 RHBG RHOA RHOC RIC8A RIOK2 RIOX2 RIPK2 RIPK4 RIT2 RMDN1 RMI1 RNASEH2A RND3 RNF115 RNF144A RNF170 RNF19B RNF208 RNF25 RNF34 RNF38 RNF43 RNGTT RNMT RNPEP RNPS1 RO60 ROGDI ROM1 ROR2 RORC RPA1 RPH3AL RPL11 RPL12 RPL13 RPL14 RPL15 RPL18 RPL22 RPL23A RPL27 RPL29 RPL31 RPL34 RPL35A RPL36 RPL36AL RPL37 RPL37A RPL41 RPL5 RPLP0 RPLP2 RPN1 RPN2 RPP40 RPRD1A RPS12 RPS13 RPS15A RPS19 RPS2 RPS23 RPS24 RPS25 RPS27 RPS27A RPS29 RPS3A RPS4X RPS4Y1 RPS6KA6 RPS6KC1 RPS8 RPS9 RPSA RRAGA RRAGC RRM1 RRP1B RRP9 RSAD1 RSRC2 RSU1 RTL8C RTN2 RTN3 RTP4 RTRAF RUNX1T1 RUVBL2 RWDD1 RWDD2B RWDD3 RXYLT1 RYR1 S100A13 S100B S1PR5 SAC3D1 SACS SAE1 SAFB2 SALL2 SAMD14 SAMD4A SARDH SATB2 SC5D SCAMP2 SCAMP4 SCAP SCAPER SCARB1 SCCPDH SCGB1D2 SCGN SCLY SCMH1 SCML2 SCN2B SCN4A SCN7A SCNN1D SCRN3 SDC1 SDC3 SDF2L1 SDHB SEC11A SEC16A SEC23A SEC23IP SEC24A SEC31B SEC61A1 SEH1L SELENBP1 SELENOT SEMA4G SEMA5A SEPHS2 SERINC3 SERPINB1 SERPINF1 SERTAD3 SETBP1 SETD3 SETDB1 SF3A3 SF3B4 SF3B5 SFPQ SFRP1 SFSWAP SFT2D2 SFXN1 SGCB SGTA SH2D2A SH3BGRL3 SH3GL3 SH3GLB1 SHB SHCBP1 SHFL SHLD2 SIGLEC8 SIGLEC9 SIGMAR1 SIRPA SIRT4 SIT1 SIVA1 SKIC8 SKP1 SKP2 SLA SLBP SLC11A2 SLC12A2 SLC12A7 SLC13A3 SLC16A2 SLC16A5 SLC17A5 SLC1A5 SLC20A1 SLC22A17 SLC22A3 SLC25A10 SLC25A4 SLC25A5 SLC27A6 SLC2A3 SLC2A6 SLC30A9 SLC35B1 SLC35C1 SLC35E2B SLC35F2 SLC37A4 SLC38A1 SLC39A8 SLC3A2 SLC41A3 SLC49A3 SLC4A1AP SLC4A4 SLC5A1 SLC61A1 SLC67A2 SLC6A12 SLC6A16 SLC6A6 SLC75A1 SLC7A1 SLC7A10 SLC8A1 SLC9A7 SLC9A8 SLCO4A1 SLCO4C1 SLFN12 SLIRP SLITRK3 SLK SMAD2 SMAGP SMAP1 SMARCA4 SMARCA5 SMARCAL1 SMARCD2 SMARCE1 SMC4 SMG7 SMPD1 SMPD3 SMTN SMU1 SMUG1 SNAPC1 SNF8 SNIP1 SNPH SNRNP40 SNRNP70 SNRPA SNRPA1 SNRPB2 SNRPD3 SNRPF SNRPG SNTB1 SNU13 SNUPN SNW1 SNX11 SNX13 SNX17 SNX24 SNX3 SNX5 SORD SORL1 SOX15 SOX17 SOX18 SOX4 SPACA9 SPAG7 SPARCL1 SPATA20 SPCS1 SPDL1 SPEN SPHK1 SPIDR SPINT2 SPON2 SPR SPRY1 SPRY2 SPSB1 SPTAN1 SPTBN5 SPTLC2 SQLE SRBD1 SRP54 SRP72 SRPRB SRRD SRSF3 SRSF5 SRSF7 SS18L2 SSBP1 SSNA1 SSPN ST3GAL6 ST6GAL1 ST7 STAG2 STAM STAP1 STC1 STIM1 STK25 STK38 STMN1 STOML2 STON1 STRADA STS STT3A STUB1 STX17 STX4 STYXL1 SUB1 SUGP1 SULT2B1 SUMO3 SUPT16H SUPT6H SUPT7L SUSD4 SUV39H1 SUZ12 SYMPK SYN1 SYNCRIP SYNE1 SYNJ2 SYNRG SYT5 TACC3 TACO1 TAF10 TAF12 TAF6L TAGLN TALDO1 TANC2 TAP2 TARS1 TATDN2 TBC1D22A TBC1D5 TBCE TBK1 TBL1XR1 TBL3 TBP TBPL1 TBR1 TCAF1 TCEA2 TCERG1 TCF21 TCF4 TCF7L2 TCN1 TCN2 TCP1 TCP11L1 TDG TDP1 TDP2 TEAD4 TECR TEF TENT4A TENT5C TEP1 TES TESC TFAP2A TFCP2 TFG TFIP11 TFPI2 TGM1 TGS1 THAP10 THAP11 THAP3 THAP7 THBS3 THBS4 THEMIS2 THOC1 THOC6 THTPA THYN1 TIAL1 TIMELESS TIMM17B TIMM23 TIMM50 TIMM9 TIPARP TIPIN TJP1 TKT TLK1 TLN2 TLR2 TM9SF2 TMBIM1 TMC6 TMCC2 TMCO1 TMCO6 TMED1 TMED10 TMED3 TMEM109 TMEM11 TMEM115 TMEM120B TMEM123 TMEM126B TMEM144 TMEM158 TMEM160 TMEM184B TMEM204 TMEM223 TMEM243 TMEM248 TMEM260 TMEM268 TMEM35A TMEM39B TMEM9B TMLHE TMPO TMUB2 TMX2 TNFRSF10D TNFRSF11A TNFRSF17 TNFSF10 TNFSF14 TNFSF15 TNIK TNIP1 TNK2 TNN TNNI3 TNNI3K TNNT2 TOM1L1 TOMM34 TOMM70 TOP2A TP63 TP73 TPCN1 TPD52 TPI1 TPM1 TPPP TPX2 TRABD TRAF1 TRAF3 TRAF5 TRAF6 TRAP1 TRAPPC10 TRAPPC13 TRAPPC4 TREM2 TRHDE TRIB3 TRIM13 TRIM15 TRIM26 TRIM31 TRIM32 TRIM36 TRIM46 TRIM52 TRIO TRIP10 TRIP11 TRIP13 TRMT112 TRMT2B TRPC6 TRPM1 TSC1 TSC22D2 TSEN34 TSLIG2 TSLIG3A TSPAN13 TSPAN14 TSPAN2 TSPAN3 TSPAN4 TSR3 TTBK2 TTI1 TTK TTLL1 TTLL4 TUBA4A TUBA8 TUBB TUBB3 TUBB6 TUBG1 TUFM TUSC2 TUT1 TUT4 TWF2 TWIST1 TXLNA TXNDC9 TXNL4A TXNRD1 TXNRD2 TYMP TYMS TYRO3 TZMP1 U2AF1 U2AF2 U2SURP UAP1 UBAC1 UBAP1 UBAP2L UBE2A UBE2C UBE2D1 UBE2E1 UBE2L6 UBE2S UBE2V2 UBE2W UBE2Z UBE3C UBL4A UBN1 UBXN6 UCHL5 UCK2 UGCG UGGT1 UMPS UNC5C UNC93A UNC93B1 UNG UPF3A UQCC1 UQCR10 UQCR11 UQCRH URB2 URM1 USF2 USP1 USP11 USP13 USP16 USP21 USP22 USP27X USP34 USP7 USP8 VAC14 VAMP7 VAPA VASP VDAC1 VDAC2 VEGFA VEGFB VHL VIL1 VIM VIPR1 VNN2 VOPP1 VPS13B VPS39 VPS45 VPS4A VPS53 VRK1 VSIG10 WAC WARS2 WASHC3 WBP11 WDR1 WDR12 WDR19 WDR43 WDR47 WDR70 WDTC1 WFDC2 WIPF2 WLS WRAP73 WRN WSCD1 XDH XPNPEP1 XPNPEP3 XPO1 XPO6 XPO7 YBX1 YEATS4 YIPF3 YLPM1 YME1L1 YPEL1 YPEL5 YTHDC1 YTHDF2 YWHAB YWHAE YWHAQ ZBTB22 ZBTB39 ZBTB44 ZBTB5 ZBTB7B ZC3H11A ZC3H4 ZCCHC10 ZCCHC24 ZCCHC8 ZDHHC17 ZDHHC6 ZDHHC7 ZER1 ZFAND5 ZFHX2 ZFP2 ZFP64 ZFYVE26 ZKSCAN3 ZKSCAN7 ZMAT4 ZMYM1 ZNF117 ZNF135 ZNF143 ZNF154 ZNF180 ZNF195 ZNF197 ZNF225 ZNF235 ZNF250 ZNF263 ZNF268 ZNF280B ZNF281 ZNF3 ZNF324 ZNF331 ZNF33B ZNF34 ZNF350 ZNF394 ZNF442 ZNF444 ZNF446 ZNF460 ZNF500 ZNF506 ZNF510 ZNF512B ZNF586 ZNF592 ZNF593 ZNF609 ZNF629 ZNF654 ZNF668 ZNF671 ZNF675 ZNF688 ZNF692 ZNF783 ZNF821 ZNF839 ZNHIT3 ZNRD2 ZSCAN18 ZSWIM8 ZWILCH
